Gene lists read by software from the paper's tables and supplementary files (Rummagene). Names were converted to human gene symbols, whatever the organism studied; row order is not kept.

Genes (11): BCAR1 CSNK2A1 EGFR ITGA5 ITGB3 KRAS MAPK1 PIK3CA PTK2 SRC WASL
Column: pj9-5-e095.nxml--Gene
Caption: residue. This similarity was found in one residue (MAPK1, KRas, FAK, EGFR, and ITG α5β**3**)  Potential target proteins of afzelin in TNBC cells migration, according to interacting residuesMAPK1KRASPTK2EGFRCSNK2A1SRCPIK3CAWASLITGA5ITGB3BCAR1

Paper: PMC7710241
